Source: Rummagene, which extracts columns of genes from supplementary tables. Genes are given as human symbols even where the study used another organism, and not in the table's order.

Genes (1193): ABCA13, ABCA6, ABCB5, ABCC3, ABTB3, ACAP1, ACOX2, ACP3, ACP5, ACSM3, ACTA2, ACTG2, ADAM12, ADAM8, ADAMTS1, ADAMTS12, ADAMTS14, ADAMTS2, ADAMTSL1, ADAMTSL4, ADGRE1, ADGRE2, ADGRE3, ADGRG3, ADH1C, ADH4, ADM, ADM2, AEBP1, AFP, AGRP, AGTR1, AGXT, AHNAK2, AIF1, AIM2, AIRE, AKR1B10, ALDH1A3, ALDH3A1, ALDH3B1, ALOX5, ALOX5AP, ALPK1, ALPK2, AMIGO2, ANG, ANGPT1, ANGPTL4, ANKEF1, ANKK1, ANKRD1, ANKRD45, ANKUB1, ANO1, ANPEP, ANTXR2, ANXA1, ANXA13, ANXA2, ANXA4, AOX1, APCDD1L, APOA1, APOBEC3A, APOBEC3C, APOBEC3D, APOBEC3F, APOBEC3H, AQP9, AREG, ARHGAP30, ARHGEF35, ARHGEF5, ARL11, ARPC1B, ARSI, ARSJ, ASGR2, ASPN, ATP12A, ATP6V0D2, B3GNT8, B4GALT1, BACE2, BANK1, BARX1, BATF, BCL2A1, BCL3, BDKRB1, BDKRB2, BGN, BHLHE40, BICC1, BIRC3, BLK, BNC2, BPI, BPIFB4, BST1, BTC, C16orf54, C1QA, C1QB, C1QC, C1QTNF1, C1R, C1RL, C1S, C1orf162, C2, C20orf141, C3, C3orf52, C4BPA, C4BPB, C5AR1, C5AR2, C5orf46, C6, C6orf141, C7, C7orf57, CA12, CA9, CACNA2D4, CALCA, CALHM5, CALHM6, CAMP, CAPN11, CAPN6, CAPS, CASP4, CASP5, CASP7, CATIP, CATSPER1, CATSPERB, CAV1, CAV2, CAVIN1, CAVIN3, CCDC170, CCDC33, CCDC71L, CCKAR, CCL13, CCL14, CCL17, CCL18, CCL2, CCL20, CCL23, CCL26, CCL5, CCL7, CCL8, CCN1, CCN4, CCR1, CCR2, CCR3, CCR4, CCR5, CCR7, CCR8, CD109, CD14, CD163, CD163L1, CD1A, CD1B, CD1C, CD1D, CD1E, CD2, CD200R1, CD207, CD209, CD226, CD248, CD27, CD274, CD300A, CD300C, CD300E, CD300LB, CD300LF, CD33, CD36, CD3D, CD3E, CD3G, CD40, CD44, CD52, CD68, CD7, CD70, CD72, CD8B, CD8B2, CD93, CD96, CDC42EP5, CDCP1, CDKN2B, CDX1, CEACAM1, CEACAM3, CEACAM4, CEBPB, CEBPD, CELA1, CELSR1, CES1, CFAP126, CFAP144, CFAP161, CFAP300, CFAP45, CFAP52, CFAP53, CFAP54, CFAP73, CFAP77, CFAP90, CFAP95, CFB, CFD, CFH, CFI, CH25H, CHI3L1, CHI3L2, CHIT1, CHRDL2, CHRNA9, CHRNB4, CHST4, CIBAR2, CILP, CIMAP1B, CIMAP3, CLCA2, CLCF1, CLDN2, CLDN23, CLDN7, CLEC10A, CLEC18A, CLEC18C, CLEC2B, CLEC4D, CLEC5A, CLEC7A, CLIC6, CLMP, CLXN, CMKLR1, CNMD, CNN1, CNN2, COL10A1, COL12A1, COL13A1, COL14A1, COL15A1, COL1A1, COL1A2, COL21A1, COL22A1, COL3A1, COL4A6, COL5A1, COL5A2, COL6A1, COL6A2, COL6A3, COL6A5, COL7A1, COL8A1, COL8A2, COLEC12, COPZ2, COXFA4L3, CP, CPA3, CPA4, CPA6, CPD, CPN2, CPXM2, CPZ, CR1, CR1L, CRABP2, CRACR2A, CRACR2B, CRTAM, CSF2, CSF2RB, CSF3, CST6, CST7, CSTA, CTAGE4, CTAGE6, CTHRC1, CTLA4, CTSB, CTSC, CTSK, CTSL, CTSS, CTSW, CTSZ, CXCL1, CXCL13, CXCL14, CXCL2, CXCL3, CXCL5, CXCL6, CXCL8, CXCR1, CXCR2, CXCR3, CXCR5, CXCR6, CYBB, CYP11A1, CYP19A1, CYP1B1, CYTH4, CYTIP, DAB2, DCBLD2, DCN, DDIT4L, DEFA1, DEFA1B, DEFA3, DEFA4, DENND2D, DHH, DIO3, DIRAS3, DKK1, DKK2, DKKL1, DLK1, DNAAF3, DNAH11, DNAH5, DNAI1, DNAI3, DOK2, DOK3, DPP4, DPT, DPYD, DRC1, DRC7, DSC2, DSE, DSG2, DTHD1, DUSP1, DUSP23, DYNLRB2, DYNLT4, DYNLT5, DYRK3, ECM1, EDN2, EFCAB12, EFEMP1, EGFL6, EGFLAM, ELANE, ELF3, ELF4, ELF5, EMB, EMILIN1, ENPP5, ENTHD1, EOMES, EPHA1, EPHX3, EREG, ERN2, ERRFI1, ESPNL, ESR2, ETV3L, EVA1A, EVC2, F13A1, F2RL1, F2RL2, FABP4, FABP5, FAM110C, FAM114A1, FAM177B, FAM180B, FAM20A, FAM20C, FAM3B, FAM81B, FAM86B2, FANK1, FAP, FAS, FASLG, FBLIM1, FBLN1, FBLN5, FBN1, FBP1, FBXO32, FBXO39, FCAR, FCER1G, FCGBP, FCGR1A, FCGR2A, FCGR2B, FCGR2C, FCGR3A, FCGR3B, FCN1, FCN3, FCRL5, FCRL6, FERMT3, FES, FETUB, FGF5, FGFBP2, FHAD1, FHL2, FLNC, FMO1, FMOD, FN1, FNDC1, FNDC3B, FOLR1, FOLR2, FOLR3, FOSL1, FOSL2, FPR1, FPR2, FPR3, FRRS1, FST, FSTL3, FYB1, FZD1, FZD7, G0S2, GAL, GALNT5, GAPT, GATA3, GATA4, GATA6, GBGT1, GBP2, GBP5, GCHFR, GCKR, GCNT1, GCSAML, GDF15, GDF5, GEM, GFPT2, GIPC2, GJB2, GJB3, GLIPR1, GLT8D2, GLYATL1, GMNC, GNA15, GOLT1A, GPA33, GPBAR1, GPC4, GPNMB, GPR132, GPR141, GPR160, GPR171, GPR18, GPR183, GPR65, GPR84, GPRC5A, GPX8, GRAP2, GSDMA, GTSF1, GUCY2D, GXYLT2, GZMA, GZMB, GZMH, GZMK, GZMM, HAL, HAMP, HAS3, HBG2, HCAR2, HCAR3, HCK, HCST, HEPH, HEPHL1, HES2, HEXB, HGF, HHIPL2, HIC1, HILPDA, HK3, HKDC1, HLA-DOA, HLA-DPB1, HLA-DQA1, HLA-DQA2, HLA-DQB2, HLA-DRA, HLA-DRB1, HLX, HMGA2, HMOX1, HOATZ, HOXB5, HOXB6, HOXB8, HOXB9, HP, HPD, HS3ST3A1, HSD3B7, HSPA6, HTR1D, HTRA4, IBSP, ICAM1, ICAM4, ICOS, IER3, IFI30, IFITM2, IGFBP3, IGFBP4, IGFBP6, IGFBP7, IGFL2, IGFL3, IL10, IL10RA, IL11, IL15, IL15RA, IL18R1, IL18RAP, IL1A, IL1R1, IL1R2, IL1RN, IL21R, IL24, IL27, IL2RA, IL2RB, IL2RG, IL31RA, IL33R, IL36B, IL36RN, IL4I1, IL4R, IL6, IL7R, IMPA2, INHBA, INSC, INSRR, IRGM, IRX3, ISLR, ITGA10, ITGA11, ITGA2, ITGA3, ITGA4, ITGA5, ITGAD, ITGAM, ITGB1, ITGB2, ITGB3, ITGB4, ITGB5, ITGB7, ITGBL1, ITIH1, ITIH3, ITK, ITPR3, ITPRID1, ITPRIP, JAK3, JAML, JCHAIN, KCNE1, KCNJ15, KCNK15, KCNMB1, KCNN4, KDELR3, KERA, KIR2DL4, KISS1R, KLHDC7A, KLHDC7B, KLRB1, KLRD1, KMO, KRT15, KRT16, KRT18, KRT23, KRT32, KRT7, KRT75, KRT8, KRT80, KYNU, LAD1, LAIR1, LAMA2, LAMB1, LAMC1, LAMP3, LAPTM5, LAX1, LAYN, LBP, LCE1C, LCK, LCN2, LCN6, LCP1, LCTL, LEP, LGALS1, LGALS12, LGALS3, LGALS7, LGALS7B, LIF, LILRA3, LILRA5, LILRB1, LILRB2, LILRB3, LILRB5, LIMS3, LIPG, LIPN, LMNTD2, LOX, LOXL1, LOXL2, LOXL4, LRAT, LRG1, LRIG3, LRMDA, LRRC15, LRRC18, LRRC25, LRRC8E, LRRIQ1, LRRN4CL, LSP1, LTB, LTBP1, LTBP2, LTBR, LTF, LUM, LY75, LY75-CD302, LY9, LY96, LYPD3, LYVE1, LYZ, MAB21L2, MAFB, MAFF, MAK, MAN1C1, MAP1LC3C, MAP3K19, MAP3K8, MAPK13, MARCO, MAT1A, MCEMP1, MCTP2, MDFIC, MEDAG, MEOX1, MET, METRNL, MFAP2, MFAP4, MFAP5, MGP, MGST1, MIA, MILR1, MLPH, MME, MMEL1, MMP1, MMP10, MMP11, MMP12, MMP13, MMP14, MMP19, MMP7, MMP8, MMP9, MNDA, MOCOS, MOXD1, MPEG1, MPZL3, MR1, MRC1, MRC2, MREG, MRGPRF, MRGPRX3, MS4A14, MS4A4A, MS4A6A, MS4A6E, MS4A7, MSC, MSLN, MSR1, MT1A, MT1H, MUC1, MUCL1, MVP, MXRA5, MXRA8, MYBPH, MYCBPAP, MYL12A, MYL9, MYO1G, MYO5B, MYOF, MZB1, NABP1, NAMPT, NAT1, NCCRP1, NCF2, NCF4, NDRG1, NECTIN4, NFE2L3, NFKBIZ, NIBAN1, NIBAN2, NID2, NKG7, NKX3-1, NLRC4, NLRP12, NLRP6, NNMT, NOD2, NPB, NPC2, NPPB, NRP1, NRP2, NTF4, NTRK1, NUAK2, NUP62CL, NXF3, OCIAD2, ODAD2, OLAH, OLFML2B, OMD, OR2A7, ORM1, OSCAR, OSM, OSMR, OSR1, P2RY10, P2RY2, P2RY6, P3H2, P4HA1, P4HA2, P4HA3, PAMR1, PAPPA, PAPPA2, PAX8, PCDHGA7, PCOLCE, PDCD1LG2, PDGFD, PDIA5, PDLIM4, PDPN, PDZK1IP1, PERP, PF4, PF4V1, PGLYRP1, PI15, PI3, PIK3AP1, PIRT, PITX2, PLA2G2A, PLA2G5, PLA2R1, PLAU, PLAUR, PLB1, PLBD1, PLEKHN1, PLEKHS1, PLIN2, PLOD2, PLP2, PLTP, PMAIP1, PMCH, PNLIPRP3, PODNL1, POU2F3, PPBP, PPP1R3B, PPY, PRAME, PRELID2, PRF1, PROS1, PRRX2, PRSS23, PRSS36, PSORS1C1, PSORS1C2, PSTPIP1, PSTPIP2, PTGER1, PTGER2, PTGER4, PTGES, PTGFR, PTGIR, PTGIS, PTGS2, PTPN22, PTPN7, PTPRC, PTPRU, PTX3, PYGL, PYHIN1, RAB11FIP1, RAB27A, RAB38, RAC2, RAMP3, RARRES1, RARRES2, RASSF9, RBM46, RBM47, RCAN1, RCN3, RDH10, RETN, RFX8, RGS2, RGS22, RHOD, RHOH, RIBC2, RIPOR3, RNASE1, RNASE2, RNASE3, RNASE4, RNASE6, ROPN1L, ROR2, RRAS, RTL3, RUNX1, RUNX2, S100A10, S100A11, S100A12, S100A2, S100A4, S100A5, S100A8, S100A9, S100P, S1PR4, SAA1, SAA2, SAA4, SACK1F, SACK1G, SAGE1, SAT1, SBK2, SBSN, SBSPON, SCGB3A1, SCGB3A2, SCIN, SCN7A, SCN9A, SCNN1B, SCNN1G, SDC1, SDC4, SDK1, SEC14L3, SEC14L4, SEL1L3, SELL, SELP, SEMA3A, SERPINA1, SERPINA3, SERPINB1, SERPINB2, SERPINE1, SERPINF1, SERPING1, SERPINH1, SFN, SFRP2, SFRP4, SFTPB, SGCE, SGMS2, SH2D1A, SH2D2A, SHC1, SIGLEC10, SIGLEC12, SIGLEC15, SIGLEC7, SIGLEC9, SIK1, SIRPB2, SIRPD, SIRPG, SIT1, SKAP1, SLA, SLA2, SLAMF1, SLAMF6, SLAMF7, SLAMF8, SLAMF9, SLC10A6, SLC11A1, SLC16A10, SLC16A3, SLC17A9, SLC20A1, SLC22A16, SLC27A6, SLC2A2, SLC2A5, SLC34A2, SLC39A8, SLC47A2, SLC49A3, SLC4A11, SLC52A1, SLC5A3, SLC66A3, SLC6A6, SLC9C2, SLN, SLPI, SMAGP, SMIM1, SMIM3, SMOC2, SNAI2, SNED1, SNX10, SOAT2, SOCS3, SOD2, SOST, SP6, SPAG17, SPAG4, SPATA12, SPATA18, SPHK1, SPINK1, SPINK13, SPINK6, SPINT1, SPOCD1, SPON2, SPP1, SPTLC3, SQOR, SRGN, SRPX, SRPX2, SSC5D, ST14, ST6GALNAC2, ST8SIA4, STAB1, STC1, STEAP1, STEAP3, STEAP4, STK26, STRA6, SULF1, SULT1E1, SUMF1, SUSD2, SVIL, SYCE3, SYNC, TACSTD2, TAGLN, TBC1D8B, TC2N, TCIM, TCIRG1, TCN1, TDO2, TEC, TEKT1, TENT5B, TEX26, TFAP2C, TFF3, TFPI2, TGFBI, TGFBR2, TGM2, THBD, THBS1, THEMIS2, TIFA, TIGIT, TIMD4, TIMP1, TLR2, TLR8, TM4SF19, TMC1, TMEM106A, TMEM114, TMEM150B, TMEM200B, TMEM236, TMEM26, TMEM270, TMEM61, TMPRSS2, TNC, TNFAIP2, TNFAIP3, TNFAIP8, TNFRSF10A, TNFRSF10C, TNFRSF10D, TNFRSF11A, TNFRSF11B, TNFRSF18, TNFRSF1B, TNFRSF6B, TNFRSF8, TNFRSF9, TNFSF10, TNFSF11, TNFSF12-TNFSF13, TNFSF14, TNFSF15, TNFSF4, TNMD, TNS4, TOR4A, TPM2, TPRG1, TPSAB1, TPSB2, TPSD1, TRAT1, TREM1, TREML2, TRIM29, TRIM50, TRPC7, TRPM8, TRPV4, TSHZ2, TSLP, TTC12, TTC39A, TUBA1C, TWIST1, TWIST2, TXK, TYMP, TYROBP, UBASH3A, UBD, UBXN10, UCN2, UGT3A2, UPK3A, UPP1, UTF1, UTS2, VAMP8, VASN, VCAM1, VDR, VEGFC, VENTX, VGLL3, VMO1, VNN1, VNN2, VSIG4, WDR38, WNT2, WWTR1, XCL1, XCL2, XDH, XG, XKRX, ZBBX, ZBED2, ZC3H11D, ZC3H12A, ZG16B, ZMYND10, ZMYND12, ZNF185, ZNF474, ZNF683
Column: MOL2-14-407-s003.xlsx-Sheet1-Positive_Genes
Caption: database, 1247 and 649 genes were positively and negatively related to BACE2, respectively (Table **S2**)  Table S2. Positively related genes and negatively related genes of BACE2 in TCGA  Click here for additional data file

Genes (612): ABCG4, ABCG8, ACTL6B, ACVR1C, ADAM11, ADAP1, ADARB2, ADCY1, ADCY5, ADGRB1, AGAP2, AK5, AKAP5, ALOX12B, ALOXE3, AMER3, ANK3, ANKRD2, ANKRD30BL, ANKS1B, ANO3, AQP7, ARHGAP44, ARHGDIG, ARK2C, ARPP21, ASIC2, ASPDH, ATCAY, ATOH7, ATP1A3, ATP2B2, ATP2B3, ATP4A, ATP6V0A4, ATP8A1, ATP8A2, BHLHE22, BRSK2, BSN, BTBD17, BTBD8, C11orf87, C1QL3, C1QTNF4, C1orf115, CA10, CA7, CABP1, CACNA1B, CACNA1E, CACNA1I, CACNA1S, CACNA2D3, CACNG2, CACNG3, CACNG8, CALHM1, CALN1, CAMK1G, CAMK2A, CAMKK1, CAMKV, CAMSAP3, CAPN13, CARMIL2, CASKIN1, CBLN2, CCDC85A, CCK, CCKBR, CCSER1, CDH12, CDH18, CDH22, CDH8, CDHR1, CDK5R1, CDK5R2, CDKL2, CDKL5, CELF3, CELF4, CELF5, CES5A, CHAD, CHD5, CHGA, CHGB, CHP2, CHRM1, CHRNA4, CHRNB2, CKMT1A, CKMT1B, CLCA4, CLEC2L, CLVS1, CLVS2, CNKSR2, CNNM1, CNTN1, CNTN3, CNTNAP2, CNTNAP4, COL20A1, COL26A1, CPLX1, CPLX2, CPLX3, CPNE6, CPNE7, CPNE9, CREB3L3, CREG2, CRHBP, CRHR1, CRHR2, CRYGA, CRYM, CSMD1, CSMD3, CTNNA3, CTRB2, CUX2, CYP2A6, CYP2A7, CYP4X1, CYP4Z1, DACH2, DAZ1, DAZ2, DAZ4, DCX, DDN, DGKB, DIRAS2, DLG2, DLGAP1, DLGAP2, DLGAP3, DLX5, DLX6, DNAH2, DNAJC6, DNM1, DOC2A, DOCK3, DOK6, DPP10, DRD1, DRD5, DSCAML1, DUSP26, DUSP9, DYNC1I1, EIF4E1B, ELAVL2, ELAVL4, ELFN2, EMX1, EPB41L4B, EPCAM, EPHA10, EPHA8, EPHB6, ERMN, ETNPPL, EVX1, FA2H, FABP6, FAIM2, FAM153A, FAM163B, FBN3, FBXL16, FBXO40, FBXW12, FCER2, FEV, FEZF2, FGF17, FGF9, FLRT1, FNDC9, FOXD4L6, FRMPD2, FRMPD4, FSTL4, FSTL5, FXYD7, GABRA1, GABRA2, GABRA3, GABRA4, GABRA5, GABRB2, GABRB3, GABRD, GABRG1, GABRG2, GABRG3, GAD1, GAD2, GALNT17, GALNTL5, GALNTL6, GDA, GDAP1L1, GJB6, GLP1R, GLRA1, GLRA2, GLS2, GLT1D1, GNAL, GNG3, GPR12, GPR139, GPR149, GPR17, GPR179, GPR21, GPR22, GPR61, GPR62, GPR83, GPRIN2, GREM2, GRID2, GRIN1, GRIN2A, GRIN2B, GRIN3A, GRM1, GRM2, GRM4, GRM5, GRM7, HBQ1, HCN1, HECW1, HIPK4, HLF, HOOK1, HOXD1, HPCA, HPCAL4, HS6ST3, HSPA12A, HTR2A, HTR2C, HTR4, HTR5A, HTR6, ICAM5, IGFBPL1, IGFN1, IL12RB2, IL1RAPL1, IL1RAPL2, INA, INSM2, IPCEF1, IQSEC3, JAKMIP1, JAKMIP3, JPH3, JPH4, KCNA1, KCNA2, KCNA4, KCNB1, KCNC1, KCNG3, KCNH3, KCNH4, KCNH7, KCNH8, KCNIP2, KCNJ12, KCNJ3, KCNJ4, KCNJ9, KCNK1, KCNK4, KCNK9, KCNN1, KCNQ5, KCNS1, KCNS2, KCNT1, KCTD16, KCTD4, KHDC3L, KHDRBS2, KIAA0513, KIF19, KIF5A, KIRREL3, KLHL34, KLK5, KLK7, KLRC2, KLRC3, KLRC4, KRTAP5-2, KSR2, L1CAM, LGI3, LGR5, LINGO1, LMTK1, LRFN2, LRIT2, LRRC10, LRRC7, LRRTM1, LRTM2, MAGEC2, MAL, MAL2, MAP3K9, MAP7D2, MAST1, MATK, MC4R, MCF2, MCF2L2, MDGA2, MMD2, MNX1, MOBP, MPP7, MPPED1, MS4A8, MSTN, MTMR7, MTUS2, MYCN, MYH7B, MYT1, MYT1L, NAP1L2, NAPB, NECAB2, NEFH, NEFM, NEGR1, NELL1, NETO1, NEURL1, NEUROD2, NEUROD4, NKAIN1, NKAIN2, NKX2-1, NMNAT2, NOS1, NPM2, NPTX1, NPY, NR0B1, NRGN, NRXN1, NSG2, NWD2, NXPH2, OCA2, OLFM3, OPALIN, OPCML, OPRD1, OR2L13, OR4N2, OTOF, OTUD7A, OVOL2, P2RX2, PACSIN1, PAK3, PAK5, PALM2AKAP2, PCDH11X, PCDH11Y, PCDH15, PCDHA5, PCDHA6, PCDHGA12, PCDHGB6, PCLO, PCP4L1, PCSK2, PDE1A, PDE2A, PDIA2, PDYN, PDZD7, PEX5L, PGAP4, PHACTR3, PHYHIP, PLCH2, PLCXD2, PLEKHH1, PLPPR3, PNCK, PNLDC1, PNMA3, PNMA5, PNMA8B, PNPLA5, PPP1R16B, PPP2R2C, PPP4R4, PRKCB, PRKCG, PRKCZ, PRKG2, PRMT8, PRRT1, PRSS3, PSD, PTER, PTGER3, PTPN5, PTPRR, PTPRT, PYDC1, RAB11FIP4, RAB26, RAB3A, RAB3B, RAB3C, RANBP17, RAPGEF4, RASAL1, RASGRF1, RASGRF2, RBFOX1, RBFOX3, RELN, REPS2, RFPL2, RGS7, RGS7BP, RGS8, RIMBP2, RIMS1, RIMS2, RIMS3, RIPPLY2, RPH3A, RS1, RTBDN, RTN4RL1, RUNDC3A, RXFP1, RYR2, SAMD12, SCN2A, SCN2B, SCN3B, SCN8A, SCRT1, SCRT2, SEC14L5, SEMA3D, SERTM1, SEZ6L, SFTPC, SGSM1, SH2D5, SH3GL2, SH3GL3, SHANK1, SHANK2, SHISA7, SHISAL1, SIAH3, SLC12A5, SLC17A6, SLC17A7, SLC17A8, SLC18A1, SLC22A6, SLC25A41, SLC25A48, SLC26A8, SLC30A3, SLC32A1, SLC35F3, SLC38A8, SLC4A10, SLC60A1, SLC6A13, SLC6A15, SLC6A17, SLC6A7, SLC7A14, SLC7A4, SLC8A2, SLC8A3, SLCO1A2, SLITRK1, SLITRK2, SLITRK4, SMIM43, SMPD3, SMPX, SMYD1, SNAP25, SNAP91, SNCA, SNCB, SNCG, SOHLH1, SOWAHA, SOWAHB, SOX10, SOX8, SPDEF, SPHKAP, SPMIP5, SPOCK3, SPTB, SPTBN2, SRCIN1, SRRM4, SST, SSTR1, SSTR2, SSTR3, ST8SIA3, STMN2, STMN4, STUM, STX1A, STX1B, STXBP1, STXBP5L, STYK1, SULT4A1, SUSD5, SV2B, SVOP, SYCE1, SYN1, SYN3, SYNGR3, SYNPR, SYP, SYT1, SYT13, SYT16, SYT4, SYT5, SYT7, TAFA1, TAFA2, TAFA4, TAGLN3, TBR1, TCERG1L, TDRD5, TESPA1, TJP3, TLCD3B, TMEM125, TMEM130, TMEM132D, TMEM151A, TMEM151B, TMEM196, TMEM213, TMEM215, TMEM235, TMEM278, TNNT2, TNR, TPPP, TRHDE, TRIM67, TRIM71, TRIM72, TRPC5, TSHR, TSPOAP1, TTC9B, TUBA8, TUBB4A, UNC13A, UNC5A, VIP, VIPR1, VIPR2, VSNL1, VSTM2A, VSTM2B, VWA5B2, WDR87, WIF1, WNK2, WNT10B, WSCD2, ZCCHC12, ZDHHC22, ZFR2, ZNF488, ZNF536, ZNF560, ZNF676
Column: MOL2-14-407-s003.xlsx-Sheet1-Negative_Genes

Paper: PMC6998390
